Source: Rummagene, which extracts columns of genes from supplementary tables. Genes are given as human symbols even where the study used another organism, and not in the table's order.

Genes (5): FAU, BTG3, RHO, LTA, SOD1
Column: rsos182158.nxml--framework_type
Caption: reason for this distinction is clearer upon comparison to other cubic and tetragonal zeolites. **Table 2**  A summary of cubic and tetragonal zeolites that have been studied with high-pressure X-ray diffraction. Contained are the space groups at ambient conditions and observed under compressionANAKFIRHOSODLTAFAU

Paper: PMC6689579
